Paper: PMC8795419
Source: Rummagene, which extracts columns of genes from supplementary tables. Genes are given as human symbols even where the study used another organism, and not in the table's order.

Column: 41598_2022_5405_MOESM2_ESM.xlsx-A_IDed_protein_RNA-BioID-Gene_names
Caption: 2A, an orthogonal proteomic method to find HOTAIR-interacting proteins. Therefore, we integrated a tandem M**S2**  Supplementary Table S2
Genes (2091): AAAS, AAR2, AARS2, AASS, AATF, ABCB10, ABCD3, ABCE1, ABCF1, ABCF2, ABI1, ABT1, ACAA2, ACACA, ACACB, ACAD11, ACADSB, ACAT1, ACIN1, ACLY, ACO2, ACOT2, ACOT7, ACOT9, ACSL3, ACTG1, ACTL6A, ACTN4, ACTR1A, ACTR2, ACTR3, ACTR8, ACYP2, ADAR, ADNP, ADRM1, ADSL, AFDN, AFF4, AFG3L2, AGFG1, AGGF1, AGO2, AGPS, AGTPBP1, AHCTF1, AHCY, AHNAK, AHNAK2, AHSA1, AIFM1, AIMP1, AIMP2, AKAP1, AKAP11, AKAP17A, AKAP8, AKAP8L, ALDH18A1, ALDH1B1, ALDH2, ALDH7A1, ALKBH5, ALYREF, ANAPC1, ANAPC4, ANKHD1, ANKRD11, ANKRD17, ANKRD28, ANKZF1, ANLN, ANP32E, AP1B1, AP1G1, AP1M1, AP2A1, AP2A2, AP2M1, AP3B1, AP3D1, AP3M1, AP3S1, APC, APRT, AQR, ARCN1, ARF4, ARGLU1, ARHGAP11A, ARHGAP21, ARHGEF2, ARID1A, ARID1B, ARID2, ARID3A, ARID3B, ARID4B, ARL1, ARL6IP4, ARPC1A, ARPC1B, ARPC2, ARPC3, ARPC4, ARPIN, ARRB2, ASCC3, ASF1A, ASH2L, ASNS, ASPH, ASPM, ASS1, ASXL2, ATAD1, ATAD2, ATAD3A, ATAD3B, ATAD5, ATF3, ATF7IP, ATG2B, ATP1A1, ATP2A2, ATP5F1A, ATP5F1B, ATP5F1C, ATP5MF, ATP5PB, ATP5PD, ATP5PO, ATP6V0D1, ATP6V1H, ATRX, ATXN1L, ATXN2, ATXN2L, AUP1, AURKB, BACC1, BAG2, BAG3, BAIAP2L1, BAP1, BAZ1A, BAZ1B, BAZ2A, BBX, BCAS2, BCCIP, BCKDHB, BCL11A, BCL11B, BCL7A, BCLAF1, BCOR, BCORL1, BCR, BDP1, BEND3, BICRA, BLM, BLVRA, BMI1, BMS1, BOD1L1, BOLA2, BOP1, BPHL, BPTF, BRAP, BRCA1, BRD1, BRD2, BRD3, BRD4, BRD7, BRD8, BRD9, BRIP1, BRIX1, BRMS1L, BRPF1, BTAF1, BTF3, BUB3, BUD13, BYSL, C1QBP, C1orf35, C1orf52, CAAP1, CACTIN, CACYBP, CAD, CALD1, CAMK2D, CAND1, CANX, CAPN2, CAPRIN1, CAPZA1, CAPZA2, CAPZB, CARM1, CASP8AP2, CAVIN1, CBS, CBX1, CBX2, CBX3, CBX4, CBX5, CBX8, CCAR1, CCAR2, CCDC137, CCDC47, CCDC59, CCDC8, CCDC86, CCNK, CCNL1, CCNL2, CCNT1, CCT2, CCT3, CCT4, CCT5, CCT6A, CCT7, CCT8, CD2AP, CD2BP2, CDC20, CDC23, CDC27, CDC5L, CDC73, CDCA2, CDCA5, CDCA8, CDIPT, CDK1, CDK12, CDK13, CDK2, CDK9, CDKAL1, CDKN2AIP, CDYL, CEBPZ, CENPC, CENPF, CENPT, CENPV, CEP131, CEP170, CEP97, CFAP20, CFDP1, CFL1, CHAF1A, CHAF1B, CHAMP1, CHD1, CHD3, CHD4, CHD7, CHD8, CHERP, CHLSN, CHMP1A, CHMP4B, CHORDC1, CHTOP, CIAPIN1, CIC, CIRBP, CIZ1, CKAP2, CKAP4, CKAP5, CKB, CKMT1A, CLASRP, CLIC4, CLINT1, CLK3, CLMN, CLPX, CLSPN, CLTC, CMAS, CMSS1, CMTR1, CNN3, CNOT1, CNOT12, CNOT9, CNP, COASY, COIL, COPA, COPB1, COPE, COPG1, COPG2, COQ8A, CORO1B, CORO1C, CPEB4, CPOX, CPSF1, CPSF2, CPSF3, CPSF4, CPSF6, CPSF7, CPVL, CRK, CRKL, CRNKL1, CS, CSDE1, CSE1L, CSK, CSNK1A1, CSNK2A2, CSNK2B, CSRP2, CSTB, CSTF1, CSTF2, CSTPP1, CTBP2, CTCF, CTNNB1, CTNNBL1, CTNND1, CTPS1, CTR9, CTTN, CUL1, CUL4B, CUX1, CWC15, CWC22, CWC25, CXXC1, CYFIP1, DACH1, DAP3, DARS1, DAZAP1, DBT, DCAF13, DCAF7, DCLK1, DCPH1, DCTN1, DCXR, DDB1, DDOST, DDX1, DDX10, DDX17, DDX18, DDX20, DDX21, DDX23, DDX24, DDX27, DDX31, DDX39A, DDX39B, DDX3X, DDX41, DDX42, DDX46, DDX47, DDX49, DDX5, DDX50, DDX51, DDX52, DDX54, DDX55, DDX56, DDX6, DEAF1, DEK, DEPDC1B, DGCR8, DHPS, DHX15, DHX16, DHX29, DHX30, DHX33, DHX35, DHX37, DHX38, DHX40, DHX57, DHX8, DHX9, DIAPH1, DICER1, DIDO1, DIMT1, DIP2B, DIS3, DKC1, DLAT, DLD, DLGAP5, DLST, DMAP1, DNAJA1, DNAJA2, DNAJA3, DNAJB11, DNAJB6, DNAJC10, DNAJC11, DNAJC8, DNAJC9, DNM1L, DNMT1, DNTTIP2, DOT1L, DPF2, DPM1, DPY30, DPYSL5, DR1, DRG1, DROSHA, DSG2, DSP, DST, DSTN, DUT, DVL2, DVL3, DYNC1H1, DYNLL2, DYNLT1, E2F6, EAF1, EAPP, EBNA1BP2, ECD, ECH1, ECHDC1, ECHS1, EDC4, EED, EEF1B2, EEF1E1, EEF1G, EEF2, EFHD2, EFTUD2, EHBP1L1, EHMT1, EHMT2, EIF2A, EIF2AK2, EIF2B4, EIF2B5, EIF2S1, EIF2S2, EIF3A, EIF3B, EIF3D, EIF3E, EIF3F, EIF3G, EIF3I, EIF3J, EIF3L, EIF4A1, EIF4A3, EIF4B, EIF4E, EIF4E2, EIF4G1, EIF4G2, EIF4G3, EIF5, EIF5A, EIF5B, EIF6, ELAC2, ELAVL1, ELL, ELMOD2, ELOA, ELOB, ELOC, ELOVL1, EMC1, EMD, EML4, EMSY, ENO1, ENTR1, ENY2, EP400, EPB41, EPB41L2, EPB41L3, EPB41L5, EPC1, EPC2, EPPK1, EPRS1, EPS15L1, ERAL1, ERBIN, ERC1, ERCC4, ERH, ERICH1, ERLIN1, ERLIN2, ESF1, ESS2, ESYT2, ETF1, ETFA, ETFB, ETV6, EXOSC1, EXOSC10, EXOSC2, EXOSC3, EXOSC4, EXOSC5, EXOSC6, EXOSC7, EXOSC9, EYA3, EZH2, FAF2, FAM120A, FAM169A, FAM193A, FAM91A1, FANCD2, FANCI, FARSA, FARSB, FASN, FASTKD5, FBL, FBLL1, FBRS, FBXO38, FCF1, FDPS, FDXR, FEN1, FERMT2, FH, FHL2, FIP1L1, FKBP4, FKBP5, FKBP8, FLAD1, FLII, FLNA, FLNB, FLYWCH2, FMR1, FN3KRP, FNBP4, FOXK1, FOXK2, FOXP1, FRG1, FTO, FTSJ3, FUBP1, FUBP3, FUS, FXR1, FXR2, FYCO1, G3BP1, G3BP2, GABPA, GADD45GIP1, GALK1, GANAB, GAPDH, GAPVD1, GAR1, GART, GATAD1, GATAD2A, GATAD2B, GATD3, GBF1, GCDH, GCN1, GEMIN2, GEMIN4, GEMIN5, GEMIN6, GEMIN7, GEMIN8, GFPT1, GIGYF2, GINS3, GIT1, GLYR1, GMEB1, GMEB2, GMPS, GNAI3, GNAS, GNL1, GNL2, GNL3, GNL3L, GON4L, GPALPP1, GPATCH1, GPATCH4, GPATCH8, GPHN, GPS2, GPX1, GRSF1, GRWD1, GSE1, GSPT1, GSR, GSTM3, GTF2A1, GTF2A2, GTF2E1, GTF2E2, GTF2F1, GTF2F2, GTF2I, GTF3C1, GTF3C2, GTF3C3, GTF3C4, GTF3C5, GTPBP1, GTPBP10, GTPBP4, GTSE1, GYS1, GZF1, H1-0, H1-10, H1-4, H3-3A, H3C15, H4C1, HACD3, HACL2, HADH, HADHA, HADHB, HAT1, HAUS5, HAUS6, HAX1, HCFC1, HDAC1, HDAC2, HDAC5, HDGF, HDGFL2, HDHD5, HDLBP, HEATR1, HEATR3, HELLS, HELZ, HERC2, HEXIM1, HIRA, HIRIP3, HIVEP1, HK1, HLCS, HLTF, HMG20A, HMGA1, HMGA2, HMGB1, HMGCL, HMGCS1, HMGXB4, HNRNPA0, HNRNPA1, HNRNPA2B1, HNRNPA3, HNRNPAB, HNRNPC, HNRNPD, HNRNPDL, HNRNPF, HNRNPH1, HNRNPH2, HNRNPK, HNRNPL, HNRNPLL, HNRNPM, HNRNPR, HNRNPU, HNRNPUL1, HNRNPUL2, HOXA5, HP1BP3, HPRT1, HSD17B10, HSD17B12, HSF1, HSP90AA1, HSP90AB1, HSP90B1, HSPA4, HSPA5, HSPA8, HSPA9, HSPD1, HSPH1, HTATSF1, HUWE1, IARS1, IBA57, ICE1, ICE2, IDH2, IDH3B, IFIT5, IGF2BP1, IGF2BP2, IGF2BP3, IK, ILF2, ILF3, ILKAP, IMP3, IMP4, IMPDH2, INA, INCENP, INF2, ING3, ING4, INO80, INTS1, INTS12, INTS3, INTS4, IPO11, IPO4, IPO5, IPO7, IQGAP1, IRAK1, IRF2BP1, IRS4, ISOC1, ISOC2, ITPR3, IWS1, JAGN1, JMJD1C, JPH1, JUN, JUP, KANK2, KANSL3, KARS1, KAT2B, KAT5, KAT6A, KAT7, KAT8, KCMF1, KDELR1, KDM1A, KDM1B, KDM2B, KDM3B, KDM4B, KDM6A, KHDRBS1, KHSRP, KIAA1143, KIAA1671, KIF11, KIF18B, KIF1A, KIF20B, KIF23, KIF2A, KIF4A, KIF5B, KIFC1, KLC1, KMT2A, KMT2B, KMT2C, KMT2D, KNL1, KNOP1, KPNA1, KPNA2, KPNA3, KPNA4, KPNB1, KRI1, KRR1, KRT18, KRT6B, KTN1, L3MBTL2, L3MBTL3, LACTB, LANCL2, LARP1, LARP1B, LARP4, LARP4B, LARP7, LARS1, LAS1L, LBR, LDHA, LDHB, LEMD3, LENG8, LEO1, LIG3, LIMA1, LIN28B, LIN52, LIN54, LIN9, LLPH, LMF2, LMNA, LMNB1, LMNB2, LONP1, LPCAT1, LRIF1, LRP2, LRPPRC, LRRC47, LRRFIP1, LRWD1, LSG1, LSM12, LSM14A, LSM14B, LSM2, LSM3, LSM6, LSM7, LSM8, LTA4H, LTN1, LTV1, LUC7L2, LUC7L3, LUZP1, LYAR, LYPLA2, MACF1, MACROH2A1, MACROH2A2, MAGED2, MAGT1, MAP1B, MAP2K1, MAP2K2, MAP2K3, MAP4, MAP7, MAP7D1, MAP7D3, MAPRE2, MARCKS, MASTL, MAT2A, MATR3, MAX, MAZ, MBD2, MBD3, MBTD1, MCCC1, MCCC2, MCM2, MCM3, MCM3AP, MCM4, MCM5, MCM6, MCM7, MCTS1, MCU, MDC1, MDN1, MEAF6, MECOM, MED1, MED10, MED11, MED12, MED14, MED17, MED19, MED21, MED26, MED27, MED4, MED6, MED8, MEF2D, MEN1, MEPCE, MFAP1, MGA, MIB1, MIER1, MIF, MIPEP, MKI67, MKRN2, MLH1, MLLT1, MLLT10, MLLT3, MLLT6, MMAB, MMS19, MORC2, MORC3, MORF4L1, MORF4L2, MOV10, MPHOSPH10, MPHOSPH6, MPRIP, MRE11, MRGBP, MRM3, MRPL1, MRPL11, MRPL12, MRPL15, MRPL16, MRPL17, MRPL18, MRPL19, MRPL2, MRPL20, MRPL21, MRPL22, MRPL23, MRPL24, MRPL27, MRPL28, MRPL3, MRPL30, MRPL37, MRPL38, MRPL39, MRPL4, MRPL40, MRPL41, MRPL42, MRPL43, MRPL44, MRPL46, MRPL47, MRPL48, MRPL49, MRPL50, MRPL51, MRPL53, MRPL55, MRPL9, MRPS10, MRPS11, MRPS12, MRPS14, MRPS15, MRPS16, MRPS17, MRPS18A, MRPS18B, MRPS2, MRPS22, MRPS23, MRPS24, MRPS25, MRPS26, MRPS27, MRPS28, MRPS30, MRPS31, MRPS33, MRPS34, MRPS35, MRPS5, MRPS6, MRPS7, MRPS9, MRTFB, MRTO4, MSANTD2, MSH2, MSH3, MSH6, MSI2, MSL1, MT-CO2, MT-CO3, MTA1, MTA2, MTA3, MTCH2, MTDH, MTF2, MTHFD1, MTHFD1L, MTREX, MTUS1, MYBBP1A, MYBL2, MYEF2, MYH10, MYH9, MYL6, MYO1B, MYO1C, MYO1D, MYO1E, MYO6, MYSM1, N4BP1, NAA10, NAA15, NACA, NACC1, NAE1, NAMPT, NAP1L1, NAP1L4, NASP, NAT10, NBN, NCAPD2, NCAPD3, NCAPH, NCBP1, NCBP3, NCKAP1, NCLN, NCOA5, NCOA6, NCOR1, NCOR2, NDC1, NDUFA10, NDUFA13, NDUFA5, NDUFA9, NDUFS1, NDUFS2, NDUFS3, NDUFS6, NDUFS7, NDUFS8, NDUFV1, NELFA, NELFB, NELFE, NEMF, NFIA, NFRKB, NFXL1, NGDN, NHP2, NIFK, NIP7, NIPBL, NIPSNAP1, NIPSNAP2, NKAP, NKAPD1, NKRF, NKTR, NMD3, NME1, NME4, NOC2L, NOC3L, NOC4L, NOL10, NOL11, NOL12, NOL4, NOL6, NOL7, NOL8, NOL9, NOLC1, NOM1, NONO, NOP14, NOP16, NOP2, NOP53, NOP56, NOP58, NOPCHAP1, NOS1AP, NOSIP, NPAT, NPEPPS, NPM1, NPM3, NR2C1, NR2C2, NSA2, NSD1, NSD2, NSD3, NSDHL, NSF, NSRP1, NSUN2, NT5DC1, NT5DC2, NTPCR, NUBP2, NUCKS1, NUCLEOLIN, NUDC, NUDT16L1, NUDT19, NUDT21, NUFIP1, NUFIP2, NUMA1, NUP107, NUP133, NUP153, NUP155, NUP160, NUP188, NUP205, NUP214, NUP50, NUP54, NUP62, NUP85, NUP88, NUP93, NUP98, NUSAP1, NVL, NXF1, NXT1, OAT, OBSCN, ODR4, OFD1, OGA, OGT, ORC2, ORC3, OSBPL11, OSBPL8, OSBPL9, OTUB1, OTUD4, OXCT1, P4HA1, P4HB, PA2G4, PABPC1, PABPC4, PABPN1, PAF1, PAICS, PAK1IP1, PAK4, PALD1, PAPOLA, PARK7, PARN, PARP1, PATL1, PAXBP1, PBRM1, PC, PCBP1, PCBP2, PCCA, PCCB, PCF11, PCGF1, PCGF6, PCK2, PCM1, PCMT1, PCNA, PCNP, PCNT, PDAP1, PDCD11, PDCD2L, PDCD4, PDCD6IP, PDHA1, PDHB, PDHX, PDIA6, PDLIM1, PDLIM5, PDS5A, PDS5B, PEF1, PEG10, PELO, PES1, PEX14, PFAS, PFDN5, PFDN6, PFKL, PFKM, PFKP, PFN1, PFN2, PGAM5, PGD, PGM3, PHAX, PHB1, PHB2, PHC1, PHC2, PHF10, PHF12, PHF14, PHF3, PHF6, PHF8, PHGDH, PHIP, PHRF1, PIAS1, PICALM, PIGT, PINX1, PIP4K2A, PIP4K2C, PIP5K1A, PKM, PKP2, PKP4, PLEC, PLK1, PLPBP, PLRG1, PLS3, PM20D2, PML, PMPCA, PMPCB, PNISR, PNN, PNO1, POGZ, POLA1, POLD1, POLDIP3, POLE, POLH, POLR1A, POLR1B, POLR1C, POLR1E, POLR1G, POLR2A, POLR2B, POLR2C, POLR2E, POLR2H, POLR2L, POLR3A, POLR3C, POLRMT, POP1, POP4, PPA1, PPAN, PPHLN1, PPIA, PPIG, PPIH, PPIL1, PPIL2, PPIL4, PPM1G, PPP1CA, PPP1CB, PPP1CC, PPP1R10, PPP1R9B, PPP2R1A, PPP2R2A, PPP2R5D, PPP4R3A, PPP6R1, PPP6R3, PQBP1, PRCC, PRDX1, PRDX2, PRDX3, PRDX6, PREX1, PRIM2, PRKACA, PRKAG1, PRKDC, PRKRA, PRMT1, PRMT5, PRP4K, PRPF19, PRPF3, PRPF31, PRPF38A, PRPF38B, PRPF4, PRPF40A, PRPF6, PRPF8, PRPS1, PRPS2, PRPSAP2, PRRC2A, PRRC2B, PRRC2C, PRUNE1, PSIP1, PSMA1, PSMC1, PSMC2, PSMC3, PSMC4, PSMC5, PSMC6, PSMD1, PSMD14, PSMD2, PSMD3, PSMD4, PSME3, PSME3IP1, PSMF1, PSPC1, PTBP1, PTCD3, PTER, PTGES3, PTPN11, PTPN13, PUF60, PUM1, PUM3, PURA, PURB, PUS1, PUS7, PWP1, PWP2, PWWP2A, PYCR2, PYCR3, PYGB, PYGL, PYM1, RAB11FIP1, RAB13, RAB14, RAB18, RAB1A, RAB21, RAB3B, RAB3GAP2, RAB8A, RAB9A, RABL6, RACGAP1, RACK1, RAD18, RAD21, RAD23B, RAD50, RAE1, RAI1, RAI14, RALY, RAN, RANBP1, RANBP2, RANBP3, RANGAP1, RARS1, RARS2, RASAL2, RAVER1, RBBP4, RBBP5, RBBP6, RBBP7, RBM10, RBM11, RBM14, RBM15, RBM17, RBM19, RBM20, RBM22, RBM25, RBM26, RBM27, RBM28, RBM33, RBM34, RBM39, RBM42, RBM5, RBM6, RBM7, RBMX, RBPJ, RCC2, RCL1, RCN2, RCOR1, RCOR3, RECQL5, REPIN1, REXO4, RFC1, RFC2, RFC5, RFX1, RFX5, RHEB, RHOT2, RIF1, RING1, RIOK1, RIOX1, RLF, RNASEH2C, RNF113A, RNF2, RNF20, RNF40, RNH1, RNPEP, RNPS1, RP9, RPA1, RPA2, RPA3, RPAP2, RPAP3, RPF2, RPL10, RPL10A, RPL11, RPL12, RPL13, RPL14, RPL15, RPL17, RPL18, RPL18A, RPL19, RPL21, RPL22, RPL23, RPL23A, RPL24, RPL26, RPL27, RPL27A, RPL28, RPL29, RPL3, RPL30, RPL31, RPL32, RPL34, RPL35, RPL35A, RPL36, RPL36A, RPL37A, RPL38, RPL4, RPL5, RPL6, RPL7, RPL7A, RPL7L1, RPL8, RPL9, RPLP1, RPLP2, RPN1, RPN2, RPP30, RPP38, RPRD1B, RPRD2, RPS10, RPS11, RPS12, RPS13, RPS14, RPS15, RPS15A, RPS16, RPS17, RPS18, RPS19BP1, RPS2, RPS20, RPS21, RPS23, RPS24, RPS25, RPS27, RPS28, RPS29, RPS3, RPS3A, RPS4X, RPS5, RPS6, RPS6KA3, RPS7, RPS8, RPS9, RPSA, RPTOR, RRBP1, RREB1, RRP1, RRP12, RRP15, RRP1B, RRP36, RRP7A, RRP8, RRP9, RRS1, RSBN1, RSBN1L, RSF1, RSL1D1, RSRC1, RSRC2, RTCA, RTCB, RTF1, RTN4, RTRAF, RUVBL1, RUVBL2, SAE1, SAFB, SAFB2, SALL1, SALL2, SAMHD1, SAP130, SAP18, SAP30BP, SARNP, SARS2, SART1, SART3, SATB1, SATB2, SCAF1, SCAF11, SCAF4, SCAF8, SCFD1, SCML1, SCML2, SCRIB, SDAD1, SDE2, SDHA, SDHB, SEC11A, SEC13, SEC16A, SEC23A, SEC24B, SEC24C, SEC61A1, SEH1L, SENP3, SERBP1, SERPINH1, SETD1A, SETD2, SF1, SF3A1, SF3A2, SF3A3, SF3B1, SF3B2, SF3B3, SF3B4, SF3B5, SF3B6, SFPQ, SFSWAP, SFXN1, SGF29, SHMT2, SIN3A, SIN3B, SIRT1, SKA3, SKIC2, SKP1, SLC16A1, SLC1A5, SLC25A1, SLC25A10, SLC25A11, SLC25A13, SLC25A21, SLC25A3, SLC25A4, SLC25A5, SLC25A6, SLC39A7, SLC4A7, SLK, SLMAP, SLTM, SLU7, SLX4, SLX9, SMARCA1, SMARCA2, SMARCA4, SMARCA5, SMARCAD1, SMARCB1, SMARCC1, SMARCC2, SMARCD1, SMARCD2, SMARCE1, SMC1A, SMC2, SMC3, SMC4, SMC5, SMC6, SMCHD1, SMN1, SMNDC1, SMPD4, SND1, SNIP1, SNRNP200, SNRNP40, SNRNP70, SNRPA, SNRPA1, SNRPB2, SNRPD1, SNRPD2, SNRPD3, SNRPE, SNRPF, SNU13, SNW1, SNX27, SON, SORD, SPAG9, SPATS2, SPATS2L, SPCS3, SPDL1, SPEN, SPTAN1, SPTBN1, SPTY2D1, SRBD1, SRCAP, SREK1, SREK1IP1, SRFBP1, SRM, SRP14, SRP68, SRP72, SRP9, SRPK1, SRPK2, SRPRA, SRPRB, SRRM1, SRRM2, SRRT, SRSF1, SRSF10, SRSF11, SRSF2, SRSF3, SRSF4, SRSF5, SRSF6, SRSF7, SRSF9, SS18L2, SSB, SSR4, SSRP1, STAG2, STAT3, STAU1, STAU2, STEEP1, STMN1, STOML2, STRAP, STRBP, STT3A, STT3B, SUB1, SUCLA2, SUCLG1, SUDS3, SUGP1, SUGP2, SUMO1, SUPT16H, SUPT20H, SUPT3H, SUPT5H, SUPT6H, SUPT7L, SURF4, SURF6, SUZ12, SVIL, SYMPK, SYNCRIP, TADA1, TADA2A, TADA2B, TADA3, TAF10, TAF12, TAF2, TAF3, TAF4, TAF5, TAF5L, TAF6, TAF6L, TAF7, TAF8, TAF9, TAF9B, TAGLN2, TARDBP, TARS1, TASOR, TASOR2, TBCB, TBL1XR1, TBL3, TCERG1, TCF20, TCF25, TCF7L2, TCOF1, TCP1, TDRD3, TECR, TEFM, TENT2, TENT4B, TERF2, TERF2IP, TES, TEX10, TFAM, TFDP1, TFIP11, TFRC, THAP11, THOC1, THOC2, THOC3, THOC5, THRAP3, THUMPD1, TIMM44, TIMM50, TIPRL, TJP1, TJP2, TK1, TLE3, TLK2, TLN1, TMA16, TMED1, TMEM209, TMEM33, TMPO, TNPO1, TNRC6A, TNRC6B, TOE1, TOMM22, TOMM40, TOP1, TOP2A, TOP2B, TOP3A, TOR1AIP1, TOR1AIP2, TOX4, TP53, TP53BP1, TPI1, TPR, TPX2, TRA2A, TRA2B, TRAP1, TRIM24, TRIM25, TRIM26, TRIM28, TRIM33, TRIM56, TRIOBP, TRIP12, TRIP13, TRIR, TRMT1, TRMT10C, TRMT1L, TRMT6, TRPS1, TRRAP, TSHZ3, TSLIG3A, TSLIG3B, TSPYL2, TSR1, TTK, TTN, TUBB, TUBB2A, TUBB4A, TUBB4B, TUBB6, TUFM, TXLNA, TXN, TXNDC12, TXNDC5, U2AF1, U2AF2, U2SURP, UBA1, UBA2, UBAP2, UBAP2L, UBE2I, UBE2L3, UBE2O, UBE2S, UBLCP1, UBN2, UBR4, UBR5, UBTF, UBXN7, UCHL5, UFL1, UHRF1, UIMC1, UPF1, UPF2, UPF3B, UQCRC1, UQCRC2, URB1, USP10, USP11, USP15, USP16, USP28, USP34, USP36, USP39, USP5, USP7, USP9X, UTP11, UTP14A, UTP15, UTP18, UTP20, UTP3, UTP4, UTRN, VANGL1, VANGL2, VAPA, VARS1, VBP1, VCP, VCPIP1, VDAC1, VDAC2, VDAC3, VEZF1, VIM, VIRMA, VPS35, VPS72, VRK1, WAC, WAPL, WARS1, WBP11, WDHD1, WDR1, WDR12, WDR18, WDR26, WDR3, WDR33, WDR36, WDR43, WDR46, WDR6, WDR70, WDR74, WDR75, WDR77, WDR82, WDR83, WIZ, WRN, WRNIP1, WTAP, WWOX, XAB2, XIAP, XPC, XPO1, XPO5, XPOT, XRCC5, XRCC6, XRN1, XRN2, YARS2, YBEY, YBX1, YBX3, YEATS2, YEATS4, YIPF5, YJU2, YLPM1, YRDC, YTHDC1, YTHDC2, YTHDF1, YTHDF2, YWHAB, YWHAE, YWHAG, YWHAQ, YWHAZ, YY1, ZBTB10, ZBTB11, ZBTB21, ZBTB33, ZBTB35, ZBTB4, ZBTB7A, ZBTB9, ZC3H11A, ZC3H13, ZC3H14, ZC3H15, ZC3H18, ZC3H4, ZC3HAV1, ZC3HC1, ZCCHC17, ZCCHC3, ZCCHC8, ZDBF2, ZEB1, ZFC3H1, ZFP91, ZFR, ZGPAT, ZHX3, ZKSCAN4, ZKSCAN8, ZMAT2, ZMYM1, ZMYM2, ZMYM3, ZMYM4, ZMYND8, ZNF148, ZNF207, ZNF24, ZNF280C, ZNF281, ZNF296, ZNF316, ZNF318, ZNF326, ZNF346, ZNF384, ZNF451, ZNF483, ZNF512, ZNF512B, ZNF516, ZNF536, ZNF592, ZNF593, ZNF598, ZNF622, ZNF629, ZNF638, ZNF644, ZNF687, ZNF691, ZNF711, ZNF768, ZNF830, ZRANB2, ZSCAN18, ZSCAN21, ZZZ3

Column: 41598_2022_5405_MOESM2_ESM.xlsx-B_HOTAIR-interacting_proteins-Gene_names
Caption: 2A, an orthogonal proteomic method to find HOTAIR-interacting proteins. Therefore, we integrated a tandem M**S2**  Supplementary Table S2
Genes (308): ABT1, ACIN1, ACTL6A, ACTR8, ANAPC1, ANKRD11, ARID2, ASF1A, ASH2L, ATAD5, BCL7A, BCLAF1, BICRA, BLM, BOLA2, BRD2, BRD8, BRPF1, BUD13, CACTIN, CBX2, CBX4, CBX8, CCDC59, CCNK, CCNL1, CD2BP2, CDC23, CDC73, CDK12, CDK9, CHTOP, CIZ1, CMSS1, CPSF1, CPSF2, DAP3, DBT, DDX18, DDX21, DDX24, DDX41, DDX50, DDX54, DDX56, DHX15, DHX35, DHX37, DIP2B, DMAP1, DNAJC9, DOT1L, DPF2, DPY30, DROSHA, EHMT2, EIF6, EP400, ERH, EXOSC1, EXOSC10, EXOSC2, EXOSC3, EXOSC4, EXOSC5, EXOSC6, EXOSC7, FHL2, FLAD1, FMR1, FXR2, GATAD1, GEMIN2, GLYR1, GNL2, GNL3, GTPBP4, H3C15, H4C1, HIRA, HIRIP3, ICE2, IMP4, INO80, ITPR3, KAT2B, KDM1A, KDM1B, KIF23, KMT2A, KRI1, KRR1, KRT6B, LACTB, LIG3, LYAR, MCCC2, MED11, MED4, MEN1, MEPCE, MLLT10, MLLT3, MLLT6, MRE11, MRPL11, MRPL12, MRPL17, MRPL18, MRPL19, MRPL22, MRPL23, MRPL27, MRPL28, MRPL3, MRPL38, MRPL41, MRPL47, MRPL9, MRPS10, MRPS11, MRPS12, MRPS2, MRPS23, MRPS24, MRPS27, MRPS28, MRPS31, MRPS33, MRPS35, MRPS7, MRPS9, NBN, NFRKB, NIP7, NKTR, NOC3L, NOL10, NOL12, NOL6, NOL8, NOP2, NOP53, NSA2, NSD1, NUP88, PAXBP1, PBRM1, PCCB, PDCD11, PEX14, PGAM5, PHC1, PHC2, PHF10, PHF14, PHF3, PLPBP, POLR1A, POLR1B, POLR1C, POLR1E, POLR1G, POLR2B, POLR2E, POP4, PPA1, PPHLN1, PPIG, PPIH, PRKRA, PRPF31, PRPF6, PRPF8, PTCD3, PWP1, PWP2, RAD23B, RAD50, RANGAP1, RBBP5, RBBP6, RBM15, RBM28, RCL1, RCOR1, RCOR3, REPIN1, REXO4, RFC1, RING1, RIOX1, RNF2, RPL10, RPL12, RPL13, RPL14, RPL15, RPL17, RPL18, RPL18A, RPL24, RPL27A, RPL29, RPL30, RPL31, RPL4, RPL7A, RPLP1, RPLP2, RPS14, RPS16, RPS21, RPS23, RPS29, RPS3A, RPS9, RPSA, RRP1B, RRP8, RRP9, RUVBL2, SAP18, SETD2, SF3A1, SF3A3, SF3B3, SF3B5, SF3B6, SIN3A, SIN3B, SLTM, SLX4, SMARCA4, SMARCB1, SMARCC1, SMARCC2, SMARCD1, SMARCD2, SMARCE1, SNIP1, SNRNP40, SNRPB2, SNU13, SPTY2D1, SRP9, SRPK1, SRRM1, SRSF1, SRSF3, SRSF4, SRSF5, SRSF6, SRSF7, SSRP1, STT3B, SUDS3, SUGP2, SUMO1, SUPT16H, SUPT20H, SURF6, SUZ12, TADA3, TAF6L, TBL1XR1, TCOF1, TFIP11, THOC5, THRAP3, THUMPD1, TP53, TRA2B, TRIM26, TRMT1L, TSPYL2, TXNDC5, UBE2I, UBTF, UPF2, URB1, UTP11, UTP18, VANGL1, WDR12, WDR3, WDR33, WDR46, WDR82, WDR83, WTAP, XRCC6, YEATS4, ZBTB35, ZBTB9, ZC3H13, ZC3H18, ZFC3H1, ZGPAT, ZKSCAN4, ZNF451, ZNF483, ZNF512, ZNF638, ZNF644, ZNF687, ZNF711, ZSCAN21

Column: 41598_2022_5405_MOESM1_ESM.xlsx-A_IDed_protein_ChIRP-MS-Gene_names
Caption: between conditions (Fig. S2B). We identified 33 proteins that were significantly (FDR 0.05, Table **S1**)  Supplementary Table S1
Genes (120): ACACA, ALDH18A1, ARGLU1, ATP5F1A, BANF1, CERS2, COXFA4, DAD1, DDX17, DHX9, DKC1, EBP, ERG28, ETFA, FUS, GANAB, GTPBP6, H1-0, H1-2, H1-3, H1-4, H1-5, H4C1, HADHA, HNRNPA2B1, HNRNPA3, HNRNPF, HNRNPH1, HNRNPH2, HNRNPH3, HNRNPK, HNRNPL, HNRNPM, HNRNPU, HNRNPUL1, HPX, HSD17B10, HSPA9, HSPB1, HSPD1, HSPE1, ILF3, JAGN1, KHSRP, KRT18, LMNA, LRPPRC, MCCC1, MCCC2, MDH2, MRPL1, MRPL13, MRPL15, MRPL2, MRPL20, MRPL21, MRPL22, MRPL23, MRPL27, MRPL28, MRPL3, MRPL34, MRPL37, MRPL4, MRPL41, MRPL42, MRPL43, MRPL44, MRPL49, MRPS18A, NDUFA9, NONO, NPM1, NUCLEOLIN, PC, PCCA, PCCB, PCK2, PEX11B, PHB2, PNN, PPIG, PRP4K, PTBP1, RBBP6, RBM14, RNPS1, RP9, RPL15, RPL4, RPL6, RPL7, RPL7A, RPN2, RRBP1, SF3B4, SFPQ, SHMT2, SLC25A3, SPCS3, SREK1IP1, SRRM1, SRRM2, SRSF1, SRSF3, SRSF6, SRSF7, SSBP1, SUB1, SUCLG1, TARDBP, TCOF1, TMED2, TRA2B, TSFM, TUFM, U2SURP, VDAC1, VDAC2, ZCCHC17

Column: 41598_2022_5405_MOESM1_ESM.xlsx-B_HOTAIR_interacting_proteins-Gene_names
Caption: between conditions (Fig. S2B). We identified 33 proteins that were significantly (FDR 0.05, Table **S1**)  Supplementary Table S1
Genes (31): BANF1, GTPBP6, HNRNPF, HNRNPL, HPX, HSPE1, LRPPRC, MRPL1, MRPL13, MRPL15, MRPL2, MRPL20, MRPL21, MRPL22, MRPL23, MRPL27, MRPL28, MRPL3, MRPL34, MRPL37, MRPL4, MRPL41, MRPL42, MRPL43, MRPL44, MRPL49, MRPS18A, NPM1, NUCLEOLIN, SSBP1, TSFM
